Paper: PMC6005576
Gene lists read by software from the paper's tables and supplementary files (Rummagene). Names were converted to human gene symbols, whatever the organism studied; row order is not kept.

Column: pone.0198166.s032.xlsx-S12_Table_Combined_Ancestry-Unnamed_4
Caption: < 5.0 x 10−8 in Stage 1 and Stage 2 combined meta-analyses (S11 and **S12**)  SNVs/genes associated with BP traits in multi-ancestry meta-analysis in combined Stage 1 and Stage 2.Variants previously reported for blood pressure (BP) in genome-wide association studies. The most significant associated SNVs are shown per gene for each Blood Pressure (BP) trait and alcohol status. Abbreviations: Nb, order number based on genes; SNV, single nucleotide variant; Chr, chromosome; Position, Gene, and Role in dbSNP build 150 (hg38) annotation; Role: Intronic, missense, up-stream or downstream, or intergenic (blank space) SNV; Near gene reflects genes at up to +/-500 kb and related to BP / alcohol; A1/2, Coded and non-coded alleles; Frq1, Frequency of coded allele; Ancestry, EA: European Ancestry, AA: African American Ancestry, ASA: Asian American Ancestry, HA: Hispanic Ancestry; Trait, SBP: Systolic BP, DBP: Diastolic BP, MAP: Mean Arterial Pressure, PP: Pulse Pressure; Drink: Alcohol consumption, CURD, Current drinker (yes/no), LHD, Light(1–7 drinks/week) or heavy (≥8 drinks/week) drinker; Stage 1 and Stage 2, Combined Discovery and Replication; b_M, beta coefficient of SNV; b_I: SNV*E is SNV-alcohol interaction effect; P-Value, modified-interaction METAL P-Value of meta-analysis in combined Stage 1 and Stage 2; N, Number of subjects; Het-P value, Heterogeneity P-Value.(XLSX)  Click here for additional data file
Genes (70): PPCDC, ADAMTS8, ST7L, LSP1, JCAD, NAA25, COX5A, ALDH2, CASZ1, MTHFR, SIPA1, CLCN6, KIAA2013, FIGN, SLC39A8, ULK4, NPPA, MECOM, PLEKHA7, KCNK3, FER1L5, SLC4A7, FES, CRIP3, ZNF318, NEK10, NPR3, CEP170, NPPB, ADO, TRAK1, MOV10, ATP2B1, EVX1, MRPL23, HECTD4, IRAK1BP1, ULK3, KAT5, PLEKHG1, LMAN1L, PDE1A, TRIM36, AS3MT, CUX2, GUCY1A1, CACNB2, ARHGAP42, PIK3CG, FBN1, TNNT3, PIK3C2B, SH2B3, ATXN2, RPP25, SOX6, CABCOCO1, FGF5, C1orf167, CSK, BRAP, LRRC10B, MDM4, ACAD10, RHOC, FURIN, SLC22A7, HOXC4, GRB14, ZNF831

Column: pone.0198166.s032.xlsx-S12_Table_Combined_Ancestry-Unnamed_5
Genes (74): LMAN1L, SLC39A8, KAT5, KIAA2013, NPR3, ARHGAP42, ZNF652, CEP170, POC1B, PPCDC, EVX1, EBF1, MTHFR, PDE1A, HOXC4, TTBK1, ATXN2, TNNT3, ACAD10, FBN1, CLCN6, PIK3C2B, CASZ1, CABCOCO1, NAA25, HECTD4, BRAP, AS3MT, ADO, LSP1, LRRC10B, GRB14, TBX3, AGT, SLC4A7, RPP25, CUX2, RHOC, CSK, PLEKHG1, CRIP3, PLEKHA7, SH2B3, RSPO3, COX5A, SOX6, ZNF831, FGF5, CCDC71L, IRAK1BP1, FER1L5, NPPA, ATP2B1, CACNB2, JCAD, ULK4, PCNX3, ST7L, MOV10, FURIN, MDM4, NEK10, FIGN, FES, ZNF318, NPPB, MECOM, ULK3, TRIM36, KCNK3, GUCY1A1, ADAMTS8, ALDH2, PDE10A

Column: pone.0198166.s029.xlsx-Sheet1-Unnamed_4
Caption: which reproduced our European ancestry findings (P ≤ 5.0 x 10−8, Table 4 and **S9**)  Novel SNVs/ genes associated with BP traits in multi-ancestry and specific-ancestry meta-combined results.Top significant associated SNVs are shown per gene for each trait and alcohol exposure.(XLSX)  Click here for additional data file
Genes (7): XKR6, BLK, MSRA, PINX1, TNKS, FTO, GATA4

Column: pone.0198166.s030.xlsx-S10_Table_EA-Unnamed_5
Caption: 49 previously reported BP loci (2,159 SNVs in 109 genes) for European ancestry participants (**S10 Table**)  SNVs/genes associated with BP traits in European ancestry.Variants previously reported for blood pressure (BP) in genome-wide association studies. The most significant associated SNVs are shown per gene for each Blood Pressure (BP) trait and alcohol status. Abbreviations: Nb, order number based on genes; SNV, single nucleotide variant; Chr, chromosome; Position, Gene, and Role in dbSNP build 150 (hg38) annotation; Role: Intronic, missense, up-stream or downstream, or intergenic (blank space) SNV; Near gene reflects genes at up to +/-500 kb and related to BP / alcohol; A1/2, Coded and non-coded alleles; Frq1, Frequency of coded allele; Trait, SBP: Systolic BP, DBP: Diastolic BP, MAP: Mean Arterial Pressure, PP: Pulse Pressure; Drink: Alcohol consumption, CURD, Current drinker (yes/no), LHD, Light(1–7 drinks/week) or heavy (≥8 drinks/week) drinker; Stage 1, Discovery cohorts; Stage 2, Replication cohorts; Stage 1 & Stage 2, Discovery and Replication combined; b_M(S.E.), beta coefficient of SNV (standard error); b_I(S.E.): SNV*E is SNV-alcohol interaction effect (standard error); P-Value: modified-interaction METAL P-Value; N, Number of subjects; P-Meta, P-Meta, modified-interaction METAL P-Value of Meta-analysis in combined Stage 1 and Stage 2; Het-P value, Heterogeneity P-Value. * These genes were detected also via correlated meta-analysis.(XLSX)  Click here for additional data file
Genes (22): FAM219B, TTBK1, EBF1, RSPO3, ZNF652, COX5A, ZNF318, CCDC71L, MECOM, LSP1, TBX3, POC1B, SLC4A7, ADRB1, FGF5, NCR3LG1, PCNX3, GUCY1A1, KIAA2013, SH2B3, ATP2B1, EVX1

Column: pone.0198166.s033.xlsx-S13_Table-Unnamed_25
Caption: GTEx[32], GWAS3D[33], and GRASP[34] provided evidence that several SNVs on 8p23.1 have regulatory features (**S13**)  SNVs/genes associated with BP traits for regulatory features using HaploReg and RegulomeDB.Association findings from European Ancestry (novel), African Ancestry (potential) and correlated meta-analysis (novel variants). The annotation of variants was sourced from NCBI dbSNP build 138 (hg19) during the analyses and updated to dbSNP build 150 (hg38) for reporting results. Abbreviations: Nb, order number based on SNVs; Position, dbSNP build 150 (hg38) annotation; Variant, single nucleotide variant (SNV); Ref, reference allele; Alt, alternative allele; AFR Freq, Freq of Ref in African ancestry; ASN Freq, Freq of Ref in East Asian ancestry; EUR Freq, Freq of Ref in European ancestry; GERP cons and Siphy cons, measured conserved regions. RegulomeDB scoring has classes defined as 1b, 1d and 1f: likely to affect binding and linked to expression of a gene target, with details: 1b (eQTL + TF binding + any motif + DNase footprint + DNase peak); 1d (eQTL + TF binding + any motif + DNase peak); 1f (eQTL + TF binding/DNase peak), 2a and 2b: likely to affect binding, 3a: less likely to affect binding, 4, 5, and 6: minimal binding evidence, and 7: no data. This software was accessed on 06.15.2017. Regulatory function measured by Promoter histone marks, Enhancer histone marks, DNase (DNAse hypersensitivity), Proteins bound, Motifs changed.(XLSX)  Click here for additional data file
Genes (34): KIF2B, UNC5D, CDH17, EYS, TAFA2, TNKS, EFEMP2, BLK, FTO, LINGO2, TTLL7, GABRA4, ERCC6, GALNT18, RP1L1, PRAG1, FOSL1, SNX32, PINX1, GRK5, PCDH9, FAM167A, PPP1R3B, XKR6, CATSPER2, MAPKAPK2, GATA4, DYRK3, CORO2A, TACC2, ELMOD1, ODAD3, MSRA, FSTL5

Column: pone.0198166.s033.xlsx-S13_Table-Unnamed_28
Genes (26): CDH17, CATSPER2, DYRK3, MSRA, ELMOD1, GRK5, GABRA4, GATA4, FAM167A, TNKS, LINGO2, FSTL5, XKR6, EYS, FTO, BLK, ERCC6, EFEMP2, FOSL1, ODAD3, TACC2, CORO2A, UNC5D, RP1L1, PINX1, SNX32

Column: pone.0198166.s034.xlsx-S14_Table-Unnamed_3
Caption: and GRASP[34] provided evidence that several SNVs on 8p23.1 have regulatory features (S13 and **S14**)  Novel SNVs/genes associated with BP traits for eSNV/eQTL using GTEx.Target genes (Tissues and P-Values). Association findings from European Ancestry (novel) and correlated meta-analysis (novel variants). The annotation of variants was sourced from NCBI dbSNP build 138 (hg19) during the analyses and updated to dbSNP build 150 (hg38) for reporting results. Abbreviations: Nb, order number based on SNVs; Position, dbSNP build 150 (hg38) annotation; Variant, single nucleotide variant (SNV); Ref, reference allele; Alt, alternative allele; AFR Freq, Freq of Ref in African ancestry; ASN Freq, Freq of Ref in East Asian ancestry; EUR Freq, Freq of Ref in European ancestry. * RegulomeDB scoring has classes defined as 1b, 1d and 1f: likely to affect binding and linked to expression of a gene target, with details: 1b (eQTL + TF binding + any motif + DNase footprint + DNase peak); 1d (eQTL + TF binding + any motif + DNase peak); 1f (eQTL + TF binding/DNase peak), 2a and 2b: likely to affect binding, 3a: less likely to affect binding, 4, 5, and 6: minimal binding evidence, and 7: no data. This software was accessed on 06.15.2017. Regulatory function measured by Promoter histone marks, Enhancer histone marks, DNase (DNAse hypersensitivity), Proteins bound, Motifs changed.(XLSX)  Click here for additional data file
Genes (12): RP1L1, MSRA, PPP1R3B, XKR6, PRAG1, FAM167A, SNX32, PINX1, BLK, ODAD3, TNKS, GATA4
